Source: Rummagene, which extracts columns of genes from supplementary tables. Genes are given as human symbols even where the study used another organism, and not in the table's order.

Genes (1547): AARS2, AASS, ABCA1, ABCA6, ABCC1, ABCC5, ABCD2, ABHD14A, ABHD14B, ABHD15, ABHD3, ABHD4, ABHD5, ABITRAM, ABL1, ABRAXAS1, ABTB3, ACACA, ACACB, ACAD10, ACADS, ACADSB, ACAT2, ACER2, ACKR2, ACSF2, ACSL1, ACSL5, ACSS1, ACSS2, ACVR1C, ADAM11, ADAM15, ADAM17, ADAM32, ADAMTS1, ADAMTS15, ADAMTS3, ADAMTS5, ADAMTS9, ADAMTSL4, ADCY1, ADCY3, ADGRB1, ADH1A, ADH1B, ADHFE1, ADIPOQ, ADNP, AFAP1L1, AGBL3, AGTR1, AHCY, AHCYL1, AHCYL2, AICDA, AIFM2, AK1, AKAP12, AKAP13, AKAP8L, AKNA, AKR1B15, AKR1C1, AKR1C2, AKR1C3, ALAD, ALDH1A3, ALDH1L1, ALDH2, ALDH3A2, ALDH4A1, ALDH6A1, ALKBH2, ALOX12, ALPK3, AMBRA1, AMFR, AMIGO1, AMOT, AMPH, AMY2B, ANGPT4, ANGPTL1, ANGPTL2, ANKAR, ANKFN1, ANKFY1, ANKRD10, ANKRD13B, ANKRD13C, ANKRD17, ANKRD24, ANKRD26, ANKRD33B, ANKRD9, ANTXR2, AOC2, AOC3, AOX1, AP3S2, AP5B1, APBB1IP, APCDD1, APLN, APOD, APOE, APOL1, APOL3, APOL4, APOL6, AQP3, AQP7, ARFGAP2, ARHGAP18, ARHGAP20, ARHGAP27, ARHGAP6, ARMCX1, ARMH1, ASAP3, ASB13, ASIC1, ASIC3, ASPA, ASTN2, ATAD2B, ATG16L2, ATG2A, ATG2B, ATM, ATOSA, ATP1A2, ATP8A1, ATXN1L, ATXN7L3B, AZGP1, B4GAT1, BBC3, BCDIN3D, BCL2A1, BCL2L11, BCL2L13, BCL6, BCO2, BDKRB2, BEST1, BIN1, BIN3, BMP4, BOC, BPIFB4, BRICD5, BRINP1, BTBD2, BTBD3, BTG1, BTN3A1, BTN3A2, BTN3A3, BTRC, C11orf71, C12orf76, C14orf93, C15orf40, C15orf61, C18orf32, C19orf12, C19orf18, C1GALT1C1, C1QTNF1, C1QTNF6, C1R, C1S, C1orf21, C1orf56, C22orf39, C3orf62, C5, C6, C6orf120, C6orf89, C7, CA14, CABYR, CACNA1G, CACNB2, CACUL1, CADM3, CADPS2, CALCRL, CAPN7, CASC3, CASP3, CASP8AP2, CAT, CBX6, CCDC102B, CCDC121, CCDC127, CCDC146, CCDC66, CCDC69, CCDC77, CCDC85B, CCNB1IP1, CCNG1, CCP110, CD248, CD302, CD34, CD36, CD83, CDADC1, CDAN1, CDC25B, CDC40, CDC42EP4, CDK15, CDO1, CDON, CDS2, CEBPA, CELF2, CEP126, CEP162, CEP19, CEP192, CEP63, CEP68, CERK, CERT1, CES1, CFAP126, CFAP68, CFAP70, CFD, CFLAR, CHI3L2, CHL1, CHP1, CHRDL1, CHST2, CHST7, CIDEC, CILP, CILP2, CITED4, CIZ1, CLCN3, CLCN6, CLCN7, CLDN15, CLDND2, CLEC2B, CLMN, CLMP, CLN5, CLSTN2, CLXN, CMBL, CMTR1, CNNM2, CNR1, CNTFR, CNTRL, COA1, COA5, COL18A1, COL21A1, COL5A3, COL6A3, COQ10A, COQ8A, CORO2B, CORO6, COX15, CPNE3, CPSF7, CPT1C, CRBN, CREB3L2, CREBZF, CREG1, CRELD1, CRLF1, CRTAP, CRTC1, CSAD, CSF1, CSPP1, CST3, CSTF2T, CTNNB1, CTNS, CTR9, CTSF, CTSL, CUTC, CWF19L2, CXCL12, CYB561D1, CYB5A, CYB5D2, CYBRD1, CYP20A1, CYP27A1, CYP3A5, CYP4V2, CYP51A1, CYTH2, DAAM2, DAG1, DBI, DBT, DCAF16, DCAF8, DCAKD, DCLK1, DCN, DCST2, DCXR, DEAF1, DENND2A, DENND4A, DGAT1, DGAT2, DGCR2, DGKD, DGLUCY, DHCR24, DHFR2, DHRS7, DHRS9, DHTKD1, DHX29, DHX58, DIS3L, DISP1, DLC1, DLG2, DLL1, DMRT2, DMXL1, DNAAF1, DNAI3, DNAJC16, DNHD1, DOCK11, DOLK, DPH1, DPT, DPYSL2, DTX4, DUSP15, DUSP23, DUSP28, DUSP6, DVL2, DZIP1, EBF1, ECSIT, EDEM2, EDEM3, EDNRB, EFCAB12, EFCAB5, EFHC1, EFNA1, EFNB1, EGR1, EGR3, EIF2D, EIF3E, EIF3F, EIF4A2, EIF4EBP2, ELAC1, ELF2, ELOVL3, ELOVL5, ELP3, EMC3, EML6, ENC1, ENGASE, ENOX2, ENPP5, ENSA, ENTPD1, EPB41L3, EPB41L5, EPHA4, EPHB1, EPHB6, EPHX1, EPS8, ERAP1, ERCC4, ERVMER34-1, ETFDH, EXOC1, EXOC2, FAAH, FABP3, FABP4, FABP5, FADS1, FADS3, FAM107A, FAM117B, FAM135A, FAM13A, FAM149A, FAM171B, FAM193B, FAM43A, FAM53C, FAM78A, FAM91A1, FASN, FAXDC2, FBF1, FBLN1, FBXL14, FBXL7, FBXO22, FBXO30, FBXO33, FBXW2, FCGRT, FDXR, FEZ1, FGF12, FHIT, FHOD1, FITM2, FKBP5, FMO1, FMO2, FMO3, FNIP1, FOXO1, FOXRED2, FRAT1, FREM1, FRMD3, FSTL1, FTL, FUZ, FYN, FZD4, G0S2, G6PD, GAA, GALNT11, GALNT15, GALNT17, GALR2, GALT, GAMT, GASK1A, GATAD1, GATC, GCFC2, GDE1, GDF11, GDPD5, GFRA1, GGT7, GHR, GIGYF1, GIGYF2, GLA, GLB1, GLIPR1L2, GLUL, GM2A, GMPR2, GNAL, GNAO1, GNPDA1, GNS, GPAM, GPBAR1, GPC1, GPD1, GPHN, GPNMB, GPR153, GPR162, GPS2, GPX3, GPX4, GRB14, GREB1L, GRID1, GRK3, GSC, GSK3B, GSN, GSTK1, GSTM2, GSTM5, GTF3C5, GTPBP6, GUCY1B1, GUSB, GVQW3, GYPC, H2AC11, H2AC6, H2BC11, H2BC21, H2BC5, H2BC8, H4C8, H6PD, HADH, HADHA, HADHB, HAUS5, HDAC4, HDAC9, HEATR6, HECA, HECTD1, HELQ, HELZ2, HEMK2, HEXD, HEXIM1, HGSNAT, HIF1AN, HIF3A, HIPK2, HLX, HMCES, HMG20B, HOMEZ, HOXA10, HOXA11, HOXA5, HOXA6, HOXA9, HP, HP1BP3, HPD, HS1BP3, HSD11B1, HSD11B2, HSD17B1, HSD17B4, HSD17B7, HSDL2, HSF4, HSPA4L, HSPB6, HSPBAP1, HTR7, HTRA3, IDH1, IDUA, IFFO1, IFI6, IFIT2, IFIT3, IFITM1, IFITM3, IFNAR1, IFT172, IFT38, IFT56, IGF1, IGFBP2, IGFBP5, IGSF10, IK, IL11RA, IL15RA, IL16, IL17RC, IL17RE, IL18R1, IL1R1, IL33R, IL3RA, ILRUN, IMPDH2, ING5, INHBB, INKA2, INO80B, INSIG1, INTS10, INTS8, INTS9, INVS, IRF1, IRF4, IRS1, ISCU, ISM1, ITGA4, ITGA7, ITIH5, ITPKA, ITPKB, ITPR1, ITPRID2, ITSN1, IZUMO4, JADE1, JADE3, JUND, KAT2A, KAT8, KBTBD6, KCNB1, KCND1, KCND3, KCNJ2, KCNK3, KCNS2, KEAP1, KHNYN, KIAA0040, KIAA0232, KIAA0319L, KIAA0513, KIAA0586, KIAA0930, KIAA1217, KIF1B, KIF7, KIFC2, KIRREL1, KLB, KLF15, KLHDC1, KLHDC8B, KLHL12, KLHL25, KLRG1, KRR1, KYAT3, LAMA2, LAMA3, LAMB1, LAMC1, LBP, LBR, LBX2, LCORL, LDLR, LEPR, LEPROT, LETMD1, LGALS12, LGI4, LIAS, LIFR, LIG4, LIN52, LIPA, LIPE, LMO3, LNP1, LNPEP, LONP2, LPAR1, LPAR6, LPCAT3, LPIN1, LPL, LRCH4, LRIG2, LRIG3, LRRC20, LRRC46, LRRC8B, LRRK1, LRRN4CL, LSAMP, LSS, LUC7L3, LYPD5, LYRM4, LYRM7, LYST, LZTS3, MACIR, MACROD1, MADCAM1, MAF, MAFB, MAFG, MAN1A1, MAN1A2, MAN1C1, MAN2A1, MAN2A2, MAN2B1, MANEA, MANEAL, MAOA, MAP10, MAP2K6, MAP2K7, MAP3K3, MAP3K5, MAP7D3, MAPK8IP1, MAST4, MATN2, MAVS, MBTD1, MDGA1, ME1, MED28, MEF2C, MEGF8, MEGF9, MELTF, MERTK, METAP1D, METRN, METTL14, METTL17, METTL25B, MFAP3, MGP, MGST1, MIA3, MID1IP1, MIGA1, MIPOL1, MIS12, MITF, MKNK2, MLLT10, MLLT6, MLXIPL, MLYCD, MMAA, MMAB, MMD, MMP11, MMP14, MMP17, MMP2, MMUT, MPHOSPH8, MPPE1, MPST, MPZL1, MR1, MRNIP, MRPL10, MRPS14, MRPS27, MRPS31, MST1, MT-ND2, MT-ND3, MT-ND4, MT-ND5, MT-ND6, MTARC2, MTERF2, MTERF4, MTMR10, MTMR12, MTMR4, MTREX, MTURN, MYC, MYCBP2, MYCBPAP, MYLIP, N4BP1, NADSYN1, NANOS1, NAP1L5, NAPRT, NASP, NBEAL2, NCOA1, NCOA2, NDNF, NEBL, NECAP1, NEK9, NEU1, NEU3, NEURL1B, NFE2L2, NFIA, NFIB, NFKB1, NGFR, NID1, NLGN1, NMT1, NMT2, NOA1, NOB1, NOP53, NOVA1, NPAT, NPR1, NPRL2, NPTXR, NPY2R, NR1H3, NR2F1, NR2F2, NRCAM, NRF1, NSUN3, NSUN6, NT5M, NTNG2, NTRK1, NUDT16, NUDT4, NUDT5, NUDT6, NUP133, NUP160, NXF1, NXPH4, OASL, OCEL1, ODR4, OLAH, OLFML2B, OLFML3, OMA1, OMG, ORAI3, OS9, OSBPL7, OSER1, OSR1, OSR2, OVGP1, OXA1L, OXLD1, PABIR1, PABPN1, PAIP2B, PALMD, PAN2, PANK3, PAPPA2, PAQR8, PARD3B, PARP10, PATZ1, PAX3, PAXBP1, PC, PCBP3, PCDHGA10, PCDHGA7, PCDHGA9, PCDHGB3, PCDHGB7, PCDHGC3, PCF11, PCID2, PCM1, PCNX1, PCSK2, PCSK9, PCYOX1, PCYT2, PDE1A, PDE1C, PDE3B, PDE4A, PDGFD, PDGFRB, PDK4, PDLIM1, PDP2, PDPN, PDPR, PDZD2, PELI2, PEX1, PEX11A, PEX19, PEX6, PFKFB2, PFKM, PGAP1, PGBD4, PGD, PGS1, PHC1, PHF10, PHF2, PHF24, PHLDB1, PHYHD1, PI15, PI4KB, PIAS1, PIDD1, PIGM, PIGQ, PIGT, PIGZ, PIK3C2B, PIK3R1, PIK3R4, PIKFYVE, PIM1, PIR, PKDCC, PKDREJ, PKIG, PLA2G2A, PLA2G6, PLAAT3, PLAAT4, PLAAT5, PLBD2, PLCD1, PLCD3, PLCL1, PLD3, PLEKHF1, PLEKHG3, PLEKHM2, PLIN1, PLIN2, PLIN4, PLPP1, PLPP3, PLTP, PLXNA4, PLXND1, PNISR, PNPLA2, PNPLA3, POFUT3, POLG2, POLN, POLR2B, POMGNT2, POR, POT1, POU2F1, PPARA, PPARG, PPARGC1A, PPIL6, PPL, PPM1D, PPM1L, PPM1M, PPP1R1B, PPP1R3E, PPP1R3F, PPP2R5D, PPP6R3, PPWD1, PRDM2, PREPL, PRIMPOL, PRKAG1, PRKAR2B, PRKCE, PRKD3, PRKN, PRMT7, PROCA1, PROM2, PROX1, PRPF6, PRRT3, PRUNE1, PRXL2A, PSAP, PSD, PSKH1, PSME1, PTAR1, PTCD2, PTCD3, PTCH1, PTCH2, PTCHD4, PTEN, PTGER3, PTGR1, PTH1R, PTPN18, PTPN22, PTPN4, PTPRA, PTPRD, PTPRG, PTPRS, PTPRU, PUM1, PXK, PXMP4, PYGB, PYGO2, QTRT1, RAB31, RABL2A, RAC3, RAD52, RAD9A, RADX, RAI2, RALGAPA1, RAMP2, RANBP10, RAP2B, RARRES2, RASA3, RASA4B, RASD1, RASL11A, RASL11B, RASL12, RASSF4, RBBP4, RBBP5, RBL2, RBM15, RBM15B, RBM22, RBM33, RBM48, RBMXL1, RBP4, RBPMS, RBSN, RCC1, RDH5, REEP6, REN, REPS1, REPS2, RERE, RESF1, RETREG1, RETREG2, REV3L, RFC1, RFC5, RFFL, RFX5, RFX7, RGMA, RGS12, RHOB, RHOBTB3, RIMOC1, RIPOR3, RNASEH2C, RNF112, RNF113A, RNF114, RNF130, RNF135, RNF150, RNF157, RNF168, RNF170, RNF19A, RNF20, RNF213, RNF26, RNF40, RNPC3, ROCK2, ROM1, ROR2, RPA1, RPAP2, RPL12, RPL18, RPL18A, RPL26, RPL29, RPL37, RPL39, RPL9, RPLP0, RPRD2, RPS19, RPS20, RPS23, RPS25, RPS3A, RPS6, RPS8, RPUSD3, RPUSD4, RSAD1, RSPO2, RSRC1, RTL5, RXRA, S1PR3, SALL1, SAMD9, SAMHD1, SAP30L, SAT2, SAV1, SAXO4, SBF1, SCARA5, SCARB1, SCARB2, SCD, SCD5, SCLT1, SCNN1D, SCPEP1, SCRN2, SECTM1, SELENBP1, SELENOP, SEMA3G, SEMA6C, SENP2, SERINC5, SERPINF1, SERPINF2, SERPING1, SESN1, SETBP1, SETD6, SETMAR, SEZ6L2, SF3B1, SH2D2A, SH3D19, SH3PXD2B, SHBG, SHMT1, SHOX2, SHPRH, SHROOM4, SIAE, SIK2, SIM1, SIRT2, SIRT3, SIX1, SIX2, SKOR1, SLC13A3, SLC19A3, SLC1A3, SLC23A2, SLC25A1, SLC25A12, SLC25A27, SLC25A28, SLC25A35, SLC27A1, SLC27A3, SLC29A2, SLC2A10, SLC2A12, SLC2A13, SLC35E2B, SLC38A9, SLC40A1, SLC43A1, SLC43A2, SLC44A3, SLC48A1, SLC4A11, SLC5A6, SLC6A13, SLC6A15, SLC6A6, SLC7A6, SLC8B1, SLC9A9, SLCO3A1, SLCO5A1, SMAD5, SMARCA5, SMIM10L2B, SMIM29, SMPD1, SMPD3, SMPDL3A, SMTNL1, SNPH, SNRK, SNRNP70, SNX13, SNX19, SNX21, SNX27, SNX29, SNX32, SOAT1, SOBP, SORT1, SOS1, SOX5, SP3, SP9, SPARCL1, SPATA6, SPEN, SPESP1, SPHK2, SPIDR, SPIN3, SPIRE2, SPON1, SPON2, SPRY1, SPSB1, SPTLC3, SQSTM1, SREBF1, SREBF2, SRGAP3, SRPX, SRPX2, SRSF4, SRSF5, SRXN1, SS18, SSBP4, SSH2, ST3GAL4, STAR, STARD3, STAT5A, STAT6, STIM1, STK17B, STMN3, STOM, STOX1, STUM, STX16, STXBP4, SUFU, SULF2, SUMF2, SUN2, SUOX, SURF1, SYNE2, SYNE3, SYNRG, SYP, SYPL2, SYTL4, TAB1, TAF3, TAF4B, TAF6, TAF6L, TAF8, TAFA2, TANK, TBC1D16, TBC1D2B, TBC1D31, TBC1D8, TBCC, TBX18, TBXAS1, TCEANC2, TCF12, TCFL5, TECPR2, TECR, TENT5A, TESK2, TF, TFAP2E, TFAP4, TFDP2, TGFB2, TGFBR2, TGFBR3, TGFBRAP1, THAP11, THNSL2, THOC1, THRA, THUMPD1, TIGAR, TK2, TKT, TLCD4, TLE1, TLE3, TLL2, TLR3, TMC2, TMCO6, TMEM116, TMEM119, TMEM120A, TMEM132B, TMEM135, TMEM140, TMEM143, TMEM144, TMEM150C, TMEM170B, TMEM175, TMEM200B, TMEM209, TMEM242, TMEM245, TMEM38B, TMEM53, TMEM59L, TMEM63A, TMEM64, TMEM80, TMEM86A, TMEM97, TMT1A, TNFRSF10B, TNFRSF1A, TNFRSF1B, TNFRSF21, TNRC6C, TNS2, TOB1, TOB2, TOGARAM1, TOP1MT, TP53INP1, TP53INP2, TPGS1, TPRG1, TRABD2A, TRAF1, TRAPPC11, TRAPPC5, TREH, TRHDE, TRIM2, TRIM22, TRIM24, TRIM35, TRIM38, TRIM47, TRIM62, TRIM71, TRIM73, TRMT1L, TRMT61B, TRPM7, TRPV1, TSC22D3, TSHZ1, TSKU, TSNAXIP1, TSPAN14, TSPYL4, TTC14, TTC17, TTC32, TTC38, TTC39C, TTI1, TTYH2, TUB, TUBD1, TUBGCP4, TWIST1, TXLNG, TXNDC16, TXNRD1, TYSND1, TYW2, UBE2D4, UBE2L6, UBE3D, UBXN1, UCP2, UNC119B, UNC45A, UNC79, UNG, UPF2, UPF3B, URGCP, USF3, USP13, USP18, USP2, USP20, USP24, USP30, USP8, UVRAG, VAMP1, VANGL1, VEGFD, VIT, VPS13C, VPS26C, VPS36, VPS39, VSIG10, VSIG10L, VWCE, WASF3, WASHC4, WBP1, WDR19, WDR33, WDR35, WDR59, WDR5B, WDR7, WDR70, WDR82, WDR91, WLS, WRN, WWOX, XAB2, XPA, XPC, XPNPEP2, XPNPEP3, XPO1, XPO7, YBEY, YLPM1, YPEL2, YPEL4, YTHDF3, ZBED3, ZBED5, ZBED8, ZBED8L, ZBTB16, ZBTB3, ZBTB33, ZBTB39, ZBTB44, ZC3H10, ZC3H8, ZC3HAV1, ZCCHC14, ZCCHC18, ZCCHC24, ZCCHC3, ZCCHC4, ZDHHC1, ZDHHC14, ZDHHC7, ZEB2, ZFAND4, ZFHX3, ZFP14, ZFP2, ZFP36L2, ZFP41, ZFTA, ZFTRAF1, ZFYVE16, ZFYVE26, ZHX3, ZKSCAN1, ZKSCAN2, ZKSCAN8, ZMAT3, ZMIZ1, ZNF12, ZNF138, ZNF141, ZNF181, ZNF212, ZNF227, ZNF280C, ZNF282, ZNF30, ZNF302, ZNF331, ZNF333, ZNF346, ZNF347, ZNF354B, ZNF354C, ZNF362, ZNF397, ZNF423, ZNF436, ZNF438, ZNF441, ZNF445, ZNF467, ZNF483, ZNF510, ZNF517, ZNF527, ZNF540, ZNF547, ZNF551, ZNF554, ZNF572, ZNF577, ZNF581, ZNF589, ZNF606, ZNF608, ZNF616, ZNF619, ZNF638, ZNF664, ZNF682, ZNF687, ZNF703, ZNF718, ZNF721, ZNF737, ZNF740, ZNF75D, ZNF768, ZNF774, ZNF776, ZNF813, ZNF843, ZNF844, ZNF862, ZSWIM1, ZYG11B
Column: 13059_2022_2662_MOESM2_ESM.xlsx-Table_S1-Unnamed_6

Genes (644): ABCC4, ABTB2, ACLY, ADAM10, ADGRF4, ADPRHL1, ADRM1, ADSL, AHSA1, AJAP1, AKAP19, AKAP7, AKIRIN1, ALDH18A1, ALKBH8, ALYREF, ANKLE2, ANKRD1, ANKRD27, ANO1, AP3D1, APPL2, AQP1, AQP9, ARF4, ARHGDIA, ARL16, ARMC6, ARPC4, ARRDC2, ARSI, ATAD3A, ATOH8, ATP10A, ATP13A2, ATP1A1, ATP1B1, ATP6V0B, ATP6V0D1, ATP6V1D, ATP6V1G1, B3GLCT, BAK1, BAZ1A, BCAS4, BCCIP, BCL7B, BEGAIN, BICD1, BLCAP, BMPR1B, BMS1, BOK, BRD9, BTBD6, C11orf24, C12orf75, C19orf47, C1QL1, C1orf174, CACHD1, CAMK2A, CAMK2N1, CAMK4, CAP1, CAPRIN1, CARHSP1, CARMIL2, CCDC8, CCIN, CCM2, CCND1, CCND3, CCNJ, CCNQ, CCNT2, CCNYL1, CCT2, CCT4, CCT5, CCT6A, CD276, CDC25A, CDC37, CDC42EP1, CDK6, CENPO, CEP78, CGAS, CHMP6, CHPF2, CHSY3, CIART, CLINT1, CMKLR1, CNKSR2, CNN2, CNOT9, COBLL1, COL17A1, COPS3, CORO1C, CREB3, CRELD2, CRY1, CSK, CSPG4, CSRP1, CSTF3, CTPS1, CUL4A, CXCL14, CYB561, CYB561D2, DAP3, DAPK3, DAW1, DBNL, DCAF13, DCBLD2, DDX1, DDX18, DDX21, DDX39A, DDX54, DES, DESI1, DGCR8, DGKZ, DHDDS, DHX16, DIAPH1, DIRAS3, DKK1, DLX1, DNAJB11, DNAJB12, DNAJB4, DNM1L, DNMBP, DOCK10, DOCK5, DOHH, DOK4, DPF1, DRG1, DSP, DUSP3, DYNLL1, EARS2, EBNA1BP2, EBP, EEF1AKMT4, EFHD2, EFNB2, EFTUD2, EHD3, EHD4, EIF2S1, EIF3B, EIF4E2, EIF4G1, EIF4G2, EIF5B, ELAVL1, ELF4, ELL2, EMC8, ENAH, EOLA2, EPB41L1, EPHB2, EWSR1, EXOG, EXOSC7, FAM50A, FARP1, FARSA, FASTKD3, FBXO45, FCER1G, FERMT1, FERRY3, FGF18, FGFR3, FH, FHL3, FKBP14, FLNC, FNIP2, FOLR3, FOSL1, FOXP4, FRMPD3, FSCN1, FTSJ1, FUS, FXR2, FZD1, FZD8, GABRA5, GALNT10, GAR1, GATA2, GDI2, GEN1, GFUS, GJD3, GLI2, GLRX3, GMPPB, GNA11, GNB4, GNG12, GNPNAT1, GOLIM4, GOSR2, GPAT3, GPR137C, GPR39, GPS1, GRB2, GRPEL1, GSE1, GSTO1, GSTO2, HACD2, HAPLN3, HARS1, HECTD2, HEY1, HIP1, HM13, HMOX2, HNRNPAB, HNRNPDL, HNRNPK, HNRNPLL, HNRNPM, HOXC11, HOXC13, HOXC9, HSP90AA1, HSP90AB1, HSPA4, HSPA5, HSPA8, HSPA9, HYOU1, ID1, ID3, IFRD2, IL21R, ILF2, ILF3, IMPDH1, INAFM2, INF2, IRAK1, ISLR2, JPH2, KALRN, KANK4, KBTBD8, KCNC4, KCNE4, KCNJ12, KCNK6, KCNS1, KIF13B, KLF7, KLHL17, KLHL4, KMT5A, KPNA1, KPNA3, KPNA4, LAP3, LASP1, LAT2, LIMK1, LIX1, LMF2, LMNB2, LNX2, LOXL1, LRRC59, LRRC8D, LRRFIP1, LYAR, LYPD6, MAEA, MAK16, MAP3K6, MAP7D1, MAPKAPK5, MAPRE1, MAPRE2, MBD3, MBNL1, MCRS1, MCUR1, MED15, MED27, METAP1, METTL1, MFAP3L, MGAT1, MIA2, MICALL1, MIPEP, MLEC, MLF2, MLKL, MLPH, MLX, MND1, MOGS, MPP3, MPV17L2, MRAP2, MRAS, MRPL20, MRPL21, MRPL3, MRPS12, MRPS34, MRPS7, MRTO4, MSTO1, MTDH, MTPAP, MYB, MYCL, MYO7B, MYO9B, NAB2, NACC1, NACC2, NCS1, NDEL1, NECTIN3, NETO2, NEXN, NPAS1, NPAS4, NPM1, NPTX1, NPTX2, NR2F6, NSFL1C, NUDC, NUDCD1, NUP58, NUP62, NUS1, NVL, NXN, NXPH3, OGFOD1, OLR1, OPA3, OSBPL3, PAK1IP1, PAK2, PALM2AKAP2, PBDC1, PCNX3, PCSK7, PCYT1A, PDHA1, PDLIM4, PDSS1, PDZK1, PEG10, PELO, PEPD, PES1, PGAP6, PHF20, PHKG2, PHLDA2, PICALM, PIK3C2A, PITPNB, PITPNM3, PLA2G15, PLEKHA1, PLEKHB2, PLEKHJ1, PLPBP, PLPP4, PLXNA2, PLXNA3, PNP, PODXL, POLR1G, POLR3B, POLR3F, POLR3H, POLR3K, POMP, POP1, PPM1F, PPP1R14C, PPP1R3C, PPP1R8, PPP2CB, PPP2R1A, PPP2R2A, PRELID1, PRMT1, PRMT2IP, PRPF3, PRPS1, PRRG4, PSMA7, PSMC2, PSMC3, PSMC4, PSMC5, PSMD1, PSMD13, PSMD14, PSMD3, PSMD6, PSMG3, PTPN21, PUF60, PUM3, PUSL1, PWP1, PYROXD1, R3HDM4, RAB40A, RAB7A, RABEPK, RAN, RANBP1, RAP1A, RARS1, RASD2, RAVER1, RBM14, RBM18, RBM3, RBM42, RCC1L, RECQL4, RER1, RFWD3, RHBDF1, RPS19BP1, RPS6KB2, RRP15, RRP7A, SACK1G, SAE1, SAMD11, SAMD4A, SCX, SDF2L1, SEC13, SEC23B, SEC61A1, SEC61B, SEH1L, SELENOI, SELENOS, SELPLG, SEMA7A, SENP3, SEPTIN9, SERPINB8, SET, SF3B4, SFR1, SGCD, SGMS1, SGTB, SHISAL1, SHLD2, SHTN1, SIRPA, SKIC8, SLC10A3, SLC17A9, SLC1A1, SLC25A16, SLC25A22, SLC25A39, SLC35A2, SLC35B1, SLC35E1, SLC35F2, SLC36A1, SLC38A11, SLC39A13, SLC39A7, SLC51A, SLC52A2, SLC6A17, SLC71A2, SLC7A1, SLCO2A1, SLX9, SMAD6, SMAGP, SMARCA4, SMARCB1, SMARCD3, SMC4, SMG9, SMIM12, SMIM7, SMYD5, SND1, SNRPD1, SPAAR, SPRING1, SPRYD3, SPRYD7, SPTBN2, SPTBN5, SPTLC2, SRF, SRGN, SRM, SRPRA, SRPRB, SRRM3, SRSF10, SRSF2, SRSF3, SRSF9, SSBP3, SSR3, SSU72, ST3GAL1, STARD4, STARD7, STIP1, STK10, STK26, STK39, STRA6, STX4, SURF4, SURF6, SYAP1, SYN1, SYNCRIP, SYNDIG1, SYNM, TAF13, TAF2, TBC1D1, TBC1D10A, TBL2, TCERG1, TCP1, TEAD4, TENT4B, TFG, TFPT, TGOLN2, THOP1, TIAM1, TIMM13, TIMM17A, TIMM23, TLCD3A, TMEM233, TMEM255B, TNFRSF12A, TOMM34, TOMM40, TOR1A, TPD52L2, TPM1, TPM3, TRIB1, TRIO, TRIT1, TRMO, TRMT61A, TSLIG3A, TSPAN11, TSPAN2, TSR3, TUBA1C, TUBB, TUBB2A, TUBB4B, TUBB6, TXNDC11, TYRO3, U2AF2, UAP1L1, UBE2M, UBE2N, UBE3C, UBL5, UCN2, UGDH, ULBP3, USB1, USP12, USP14, USPL1, UTP11, UTP18, UTP25, UTP4, VASP, VCL, VCP, VOPP1, VSTM2L, WDR4, WDR44, WDR46, WDR77, WNK4, WNT5B, WNT9A, YKT6, YME1L1, YWHAE, YWHAG, YWHAH, YWHAQ, ZBTB1, ZBTB35, ZC3H15, ZDHHC23, ZFP82, ZFR, ZNF207, ZNF239, ZNF407, ZNF583, ZW10, ZYX
Column: 13059_2022_2662_MOESM2_ESM.xlsx-Table_S1-Unnamed_7

Genes (582): AADAC, ACAN, ACE, ACOX3, ACTBL2, ADA2, ADAM19, ADAM9, ADAMTS12, ADAMTS14, ADGRG1, ADGRL2, ADGRL4, ADRA1D, AEBP1, AKR1B1, AKT1S1, ALDH1B1, ALG13, AMPD2, ANK1, ANKH, ANKRD6, ANXA10, ANXA8, AOPEP, AP5S1, APCDD1L, APLP1, APP, ARCN1, ARF1, ARFGAP3, ARFIP2, ARHGAP1, ARHGAP22, ARHGAP31, ARLN, ARMCX2, ARPC3, ARSB, ASPN, ATOSB, ATP10D, ATP2A2, ATP5F1D, AVEN, B4GALT4, BAG6, BAMBI, BBOF1, BCAM, BCAR1, BCAR3, BDNF, BEX1, BGN, BHLHE40, BID, BLTP3B, BLZF1, BMAL2, BMP2, BMP6, BPGM, BPNT2, BST1, C17orf107, C3orf80, CACNA1H, CALD1, CALM2, CALU, CAMK1D, CAMK2G, CAPG, CAPZB, CARD10, CARD11, CCDC81, CCL11, CCL26, CCN1, CCN2, CD59, CD63, CD74, CD9, CD99, CDA, CDH11, CDH13, CDH2, CDK14, CDK2AP1, CDR2, CELSR1, CEMIP2, CERCAM, CFAP58, CFL2, CGA, CHI3L1, CHMP2A, CHMP4B, CHN1, CHPF, CHRDL2, CHST6, CHSY1, CIB1, CKAP4, CMIP, CNST, COG6, COL10A1, COL13A1, COL14A1, COL15A1, COL22A1, COL6A2, COL8A2, COLEC12, COMMD7, COPA, COPB2, COPG1, COX17, COX7A2, CPA4, CRABP2, CSGALNACT2, CST1, CTHRC1, CTNNAL1, CTSS, CTTN, CTXN1, CUTA, CXCL5, CXCL6, CYGB, DAP, DBNDD1, DCAF6, DIAPH3, DMD, DNAJB5, DNAJC10, DNASE1L1, DOCK2, DOK1, DPCD, DPP4, DPYSL3, DYNLT3, ECM1, EDIL3, EFEMP1, EIF5A2, ELAPOR1, ELFN2, EMB, EMC10, EMILIN1, ENPP1, ENTPD7, EPB41L2, ERF, ERG, ESM1, ETV4, ETV5, EVA1A, EXT1, F2R, FAM114A1, FAM171A1, FAP, FGF1, FGF16, FHL2, FIBCD1, FICD, FILIP1L, FKBP11, FKBP1A, FLT1, FMN2, FMNL1, FNDC3B, FRZB, FUOM, FURIN, FXYD5, GADD45B, GALNT1, GALNT5, GALNT6, GALNT7, GDI1, GFPT1, GJB2, GLIPR1, GLS, GLT8D2, GMPPA, GMPR, GNAQ, GNB2, GNG11, GNPTAB, GOLGA5, GPR176, HAPLN1, HCRTR1, HDAC1, HEATR5A, HEPH, HGF, HHIP, HHIPL1, HIGD2A, HLA-DRB1, HS3ST3A1, HSPB7, HSPB8, HTRA4, IBSP, IBTK, IER5L, IFI27, IGFBP6, IGFBP7, IGFL3, IL13RA2, IL33, IL4I1, IL4R, INO80C, INSYN2B, INTS6, IQCJ-SCHIP1, ISLR, ISOC2, ITGA11, ITGA2, ITGA3, ITGB3, IVNS1ABP, JCHAIN, JKAMP, JMJD6, KCND2, KCNK1, KCNN4, KCTD10, KDELR1, KDELR3, KHDRBS1, KIAA1549L, KIAA1755, KIFC3, KIRREL3, KMT5B, KRT18, KRT19, KRT34, KRT8, LAMA1, LAMA5, LAMB2, LAMB3, LAMC2, LANCL2, LARP6, LAYN, LCE2A, LCMT1, LDOC1, LGALS1, LHFPL2, LIMCH1, LIMK2, LIMS1, LIN7B, LMAN1, LMO7, LOXL3, LOXL4, LPIN2, LPXN, LRP12, LRRC15, LRRC17, LRRC32, LRRC49, LTBP2, LTBP3, LY6E, LYPD6B, MAGED1, MAGED2, MAGED4B, MAGI1, MAP1LC3B, MAP4K5, MAPK13, MASP1, MBOAT7, MCF2L, MCFD2, MED10, MEGF6, MFAP2, MGARP, MGAT4B, MICAL2, MIER2, MILR1, MMP1, MMP10, MMP16, MMP3, MMP8, MN1, MOK, MORC4, MORF4L1, MOXD1, MPP4, MRPL17, MRPL54, MSANTD3, MTCH1, MXRA5, MYDGF, MYEOV, MYH10, MYL6B, MYO10, MYO5A, MYOCD, MZT2B, NAAA, NCEH1, NDUFA1, NDUFAF3, NECAB2, NEGR1, NELFE, NGEF, NMB, NMNAT2, NOL4L, NRAS, NRP1, NTM, NUCB2, OAF, OCIAD2, OLFM2, OLFML1, OLFML2A, ORAI2, ORMDL2, OSBPL2, OST4, P2RX1, P3H1, P3H2, P3H3, P4HA3, PACS1, PAFAH1B3, PAMR1, PCOLCE2, PCSK6, PDC, PDHB, PDIA4, PDLIM3, PEF1, PF4V1, PGF, PGM3, PHEX, PHKB, PHTF1, PI16, PIANP, PIEZO2, PIP4K2A, PLAT, PLAUR, PLEKHA6, PLEKHO1, PLOD2, PLPP5, PLPPR2, PLS3, PMEPA1, PMF1, POFUT2, POSTN, PPP1R18, PPP3CC, PPP4C, PRDX5, PRSS12, PRSS3, PRTFDC1, PSG5, PSMB6, PSMD2, PTGS2, PTPN14, PTPRF, PTPRQ, PTRHD1, PTS, PYCR1, QPCT, QSOX1, RAB11FIP5, RAB1B, RAB34, RAB3B, RAB3GAP1, RABAC1, RABGGTA, RAC2, RARS2, RASGRP1, RECK, REEP2, RELA, RELT, RGS10, RHBDD2, RIN3, RNF182, RNF2, RNLS, ROBO4, RPGRIP1L, RPS6KA6, RSPRY1, S100A13, S100A2, S100A4, S1PR5, SAMTOR, SCARA3, SCN9A, SCUBE3, SDC1, SEC23A, SEC24A, SEC24D, SEC31A, SEL1L3, SEMA3A, SEMA3C, SEMA3E, SEPTIN2, SEPTIN6, SERF2, SERPINB2, SERPINB6, SERPINB7, SERPINE1, SERPINE2, SFXN1, SGCE, SGK1, SH3BGRL, SH3BGRL3, SHB, SHKBP1, SIPA1L1, SKI, SKIL, SLC16A2, SLC2A5, SLC35B2, SLC9D1, SLFN11, SMCO4, SMYD3, SNCG, SNX25, SNX30, SNX6, SPATA13, SPATS2, SPHK1, SPIN1, SPP1, SPRED1, SPTY2D1, SRA1, SRP14, SRP68, SSC4D, SSC5D, SSPN, SSR2, SSX2IP, ST3GAL2, STAMBPL1, STAU1, STXBP5L, SUGCT, SUMF1, SUSD2, SVIP, SYNGR2, SYNPO2L, TAF1B, TAFA5, TBC1D8B, TDG, TECTB, TEK, TENM4, TFPI2, TGM2, THBS1, THBS2, TIMP1, TIMP2, TIMP3, TINAGL1, TMED1, TMEM184B, TMEM214, TMEM237, TMEM25, TMEM51, TMEM87B, TMEM9, TMSB4X, TNNT1, TNXB, TPRG1L, TPST2, TRAK2, TRH, TSPAN13, TSPAN4, TTC7A, TTC7B, TTYH3, TUSC3, TXNDC15, TXNL4A, UBE2S, UBXN6, UFC1, UPK2, USO1, USP11, USP16, UXS1, VPS41, VTN, WNT2, WWC2, XBP1, XG, YAP1, YIF1A, YIPF2, YIPF3, YIPF5, YWHAZ, ZDHHC2, ZFAND3, ZNF699, ZNF880, ZPLD1
Column: 13059_2022_2662_MOESM2_ESM.xlsx-Table_S1-Unnamed_8

Genes (226): AADAT, ABCC2, ABLIM3, ADA, ADAT2, ADI1, AGAP1, AIRIM, AKAP1, AMMECR1, ANO6, AP3B2, AP4B1, APBB2, APOL2, ATP13A1, ATP1B3, ATP2B4, ATR, ATRIP, AUP1, B3GALNT2, BRI3BP, CAD, CAPN5, CASP2, CCDC78, CCL19, CDIN1, CDYL, CERS6, CHD7, CLPTM1, CMTM3, COPS9, CRISPLD2, CS, CTSC, CXXC1, CYREN, DCLRE1B, DDHD1, DDX23, DFFA, DHODH, DHX36, DNMT1, EBF2, ECE1, EIF2B1, EIF2B5, ELOVL6, ELP1, EML3, EPS15, FANCM, FAT4, FBXO42, FEM1C, FKBP4, FLAD1, FMNL2, FOXO3, FSAF1, GAREM1, GEMIN6, GLIS1, GPATCH11, GPD1L, GPHRA, GRINA, GRK5, GSR, GTF2H2, GTPBP3, GUF1, HACD3, HAUS3, HCN2, HMCN2, HNRNPR, HSPA2, ICMT, IMP3, INTS2, INTS4, INTS7, IRAK3, JAG1, KANK2, KAT14, KICS2, KIF21A, LDLRAD3, LPCAT1, LPCAT4, LRPPRC, LRRC58, LSM10, LTBR, LTO1, LZTR1, M6PR, MBD4, MCOLN1, MDN1, MEN1, METTL3, METTL8, MORF4L2, MRO, MRPL34, MRPS25, MRPS26, MRPS30, MT1G, MT1M, MT1X, MTERF3, MTR, MYORG, NADK, NARS2, NAT10, NAV2, NFS1, NOAZFP, NOL8, NSUN4, NUDT9, ODC1, OPHN1, ORC5, OSBPL5, PARP1, PCNA, PCSK5, PEMT, PFAS, PHF14, PIGH, PISD, PLRG1, PMP22, PMS1, POGLUT1, POLR1E, POLR3G, POP5, PPID, PQBP1, PRADC1, PRMT3, PRMT5, PRPF19, PRRG1, PTGR3, RANBP6, RBM26, RCBTB2, RECQL, RHOBTB2, RMDN3, RMND5A, ROR1, RPAP1, RPP25, RTN4RL1, RXYLT1, SERBP1, SF3B3, SIGMAR1, SINHCAF, SLC12A9, SLC25A18, SLC35A4, SLC35F6, SLC39A11, SLC3A2, SMARCD2, SMG5, SMG7, SOX13, ST6GALNAC4, STRIP1, SUPT16H, TAF5, TEFM, THUMPD3, TLN2, TMEM100, TMEM184C, TMEM50B, TMOD2, TMX4, TOR3A, TRAM2, TRAP1, TRIM26, TRIP10, TRNP1, TSEN2, TSEN54, TTF2, TTLL12, TTPAL, TUBGCP5, TYW1, UHMK1, ULK3, UQCC1, USP33, WBP11, WDCP, WDR12, WDR75, YBX3, ZBTB21, ZC3H4, ZDHHC9, ZNF121, ZNF234, ZNF480, ZNF485, ZNF566, ZNF786
Column: 13059_2022_2662_MOESM2_ESM.xlsx-Table_S1-Unnamed_9

Genes (183): ACBD5, AFG2A, ANKZF1, ANO8, APH1B, ARMCX5, ARRDC3, ATF7, ATF7IP2, ATG10, ATP6V1H, AVPI1, BAZ2B, BCL3, BROX, C17orf58, C18orf54, C5orf63, CALHM2, CARD6, CAST, CC2D1A, CCHCR1, CDKN2C, CDPF1, CEP57L1, CILK1, CKAP2, CLBA1, CNOT8, CNRIP1, CNTLN, CTDSPL2, CTH, DARS2, DDX50, DHX32, DIPK2A, DSN1, DYRK1B, EEF1AKMT3, EFL1, ELP4, EML2, ERI2, ETFBKMT, ETS1, FAF1, FAM185A, FCSK, FIGN, FLYWCH1, FOSL2, FRA10AC1, GATB, GBGT1, GGACT, GNG2, GPBP1L1, GPCPD1, GPD2, GPR155, GTF2IRD1, GTPBP2, HELZ, HOXB9, HOXC6, HSDL1, ICE2, IKBKE, INSIG2, INSRR, IPMK, IPO8, ITSN2, JDP2, KATNA1, KDM4A, KDM4C, KIF16B, KIF3C, KLHDC3, KMT2E, KNTC1, KRABD4, LDAH, LGALS8, LRRC57, LRRCC1, LRSAM1, LYSMD1, MACO1, MAGI3, MAPK14, MBNL2, MCM7, MED30, METTL15, MGME1, MKS1, MTIF2, NEDD4L, NEK1, NEK3, NIF3L1, NOL3, NPIPA7, NR3C1, NRN1, NUDT12, NUDT18, NUPR1, PAFAH2, PAIP2, PARP16, PARP2, PCDH18, PDE4B, PDE7B, PGAP2, PID1, PKN2, PLEKHG4, POC5, POLB, POLD3, PRDM1, R3HCC1, RAD21, RALGDS, RBFOX2, RBMS1, RBMS2, RFXAP, RGL1, RNASEH2B, RNF122, RNF217, RUNX2, SAMD9L, SEMA4B, SLC16A13, SLC37A3, SMC3, SMIM43, SNUPN, SRGAP1, ST6GAL1, STAMBP, STYK1, SUCLG2, TCAIM, TFB1M, TIFA, TIGD2, TLR4, TMEM101, TMTC2, TRIB2, TRPS1, TTLL1, UBAP1, UHRF2, VEZF1, VEZT, VGLL3, VILL, VIPAS39, VPS50, VPS72, ZBTB25, ZCCHC7, ZCCHC8, ZFPM2, ZNF135, ZNF217, ZNF248, ZNF334, ZNF518A, ZNF610, ZNF770, ZRANB3, ZSWIM5
Column: 13059_2022_2662_MOESM2_ESM.xlsx-Table_S1-Unnamed_10

Genes (146): ACTC1, ADCK1, AGMAT, AIMP2, AK4, ALG1, ALG3, ANAPC1, ANO4, ASCC2, ASCC3, ATIC, BACE1, BCS1L, BMAL1, C1QBP, CDCA7, CDH20, CEP83, CLN6, CLSPN, CNDP2, COLGALT1, CORO1A, CPNE5, CRYBG1, DAGLB, DOLPP1, DPM2, DSCC1, DTL, EDNRA, EIF2B3, ELAC2, EMG1, ENDOD1, ENTREP3, EPS15L1, FAM120A, FAM216A, FAM222B, FARSB, FASTKD1, FASTKD4, FERMT2, GABBR2, GEMIN2, GLIPR2, GLRX2, GMNN, GTF3A, HARS2, HK2, HNRNPA3, HOXC10, HSPB1, IMMT, ITGA9, ITPA, KARS1, L3MBTL2, LARS2, LEO1, LRP8, MADD, MAZ, MCM2, MCM3, MIOS, MMP15, MRPL15, MRPL4, MT2A, MTFR2, MYD88, NCAPD3, NCBP1, NIPA2, NLN, NOG, NPC1, NRXN3, NUP107, NUP85, NUP88, NUP93, OSBPL6, PARVB, PCDH9, PEAK3, PGM2, PIK3C3, PLCB3, PNPO, POLD1, POLD2, POLR2F, PORCN, PPFIA3, PPIP5K2, PREP, PRKD1, PRR22, PRR5L, PTDSS1, PXN, RANGAP1, RASSF3, RBFA, RBM8A, RIMKLB, RIOX2, RNGTT, RPS6KA4, RUVBL1, RWDD4, SAP30, SEMA5A, SLC16A1, SLC25A13, SLC29A1, SLC35B4, SLC6A8, SMAD9, SMOC1, SPATS2L, SSB, SSRP1, STIM2, STXBP5, TFDP1, TIMM50, TMEM181, TMX2, TRIM58, TRMT13, TSPAN5, TTC27, TUBG1, UAP1, UBIAD1, USP5, VARS1, ZNF326, ZNF33A, ZNF569
Column: 13059_2022_2662_MOESM2_ESM.xlsx-Table_S1-Unnamed_11

Genes (444): A4GALT, AAAS, AASDH, ABCC9, ABCD4, ABTB1, ACCS, ACSS3, ACTMAP, ACYP1, ADCY9, AGO4, AKAP11, ALG10B, ANGEL1, ANK2, ANKRA2, ANXA9, AP3M1, AP3M2, APLF, APOBEC3F, ARAP1, ARAP3, ARID4A, ARID5B, ARPIN, ATF7IP, ATG14, ATXN3, BAHCC1, BBS12, BBS2, BBS4, BBX, BICRAL, BIVM, BLOC1S5, BLTP3A, BOLA1, BRAF, BRD8, BTBD8, C16orf86, C20orf96, C2orf68, C5orf34, C9orf72, CARD8, CARF, CASP8, CBLB, CBLN3, CBR4, CBX7, CCDC163, CCDC28A, CCDC28B, CCDC61, CCDC82, CCL8, CCNG2, CD72, CDKN1B, CEBPD, CENPC, CEP120, CEP44, CEP57, CEPT1, CETN3, CHD2, CHD6, CHST1, CIC, CNNM3, CNOT6L, COG4, COQ5, COQ8B, CPNE8, CPSF3, CPT2, CREB3L4, CREBRF, CRNKL1, CRYZL1, CTC1, CTDSP2, CTPS2, DDB2, DDIT4L, DDR2, DDX60, DDX60L, DENND1A, DENND4C, DGKA, DHRS3, DHX40, DIAPH2, DNAL4, DNMT3A, DOCK6, DOP1A, DPH5, DTX3L, DUSP10, DUSP22, DZIP3, EAPP, EDA2R, EEA1, EFCAB7, EHBP1, EIF2AK2, EIF2AK4, ELK3, ENKD1, ERMARD, ETAA1, EVC2, EXOC4, EXOC6B, EZH1, FAHD2A, FAM149B1, FBXL20, FBXL4, FBXO3, FBXO32, FBXO44, FBXO48, FBXO8, FCHO2, FGD6, FGF7, FHIP1A, FIBIN, FLI1, FNBP1, FOXP2, FSBP, GID4, GLI3, GOLGA1, GPALPP1, GRTP1, GTF3C3, H1-10, H3C6, HAUS4, HERPUD2, HILPDA, HLTF, HMGB2, HMGCL, HMGN2, HNMT, HOXB4, HOXC4, HPS4, HSF2, HTATIP2, IFI16, IFT74, ING4, INHA, INPP4A, INPP5B, INSR, IQCC, IRAK1BP1, IRAK4, IRF2, IRF2BPL, ISCA2, JMY, KANSL1L, KANSL3, KATNAL2, KBTBD3, KCNE3, KCTD18, KDM1B, KDM3B, KDM6A, KIAA1328, KIAA1958, KIZ, KLF11, KLF9, KLHDC10, KLHDC2, KLHL27, KMT5C, L3MBTL3, LANCL1, LCA5, LDB1, LRRK2, LSM8, MACROH2A2, MAML2, MAP2K5, MAPRE3, MARCHF9, MARF1, MAST3, MASTL, MAU2, MBD5, MEIS1, MINDY1, MIS18BP1, MKRN1, MLH3, MOSPD2, MTHFR, MX2, MXD1, MYO6, NABP1, NARF, NATD1, NCAPD2, NCOA7, NEDD9, NEMP1, NFATC4, NHLRC3, NINL, NIT1, NMI, NPEPPS, NPR2, NR4A3, NTPCR, NUB1, NUDT13, NUMA1, OARD1, OFD1, OSMR, OTUD1, PABPC1, PACSIN3, PAPLN, PARD3, PARP9, PBX1, PCCA, PCMTD1, PCMTD2, PCSK4, PDCD4, PDE7A, PDGFRA, PDK3, PDZRN3, PGGHG, PGPEP1, PHF11, PHF19, PHF21A, PHF3, PHIP, PHLDB3, PIBF1, PIGA, PIGBOS1, PIGV, PIK3CA, PLAG1, PLEKHA4, PLEKHM3, PLPP6, PNMA2, POLI, POLK, POPDC3, PPM1K, PPP2R5C, PPP4R3B, PRDM8, PRIM1, PRPF40B, PRX, PSIP1, PTGFR, PTPN13, PUM2, R3HDM2, RAB29, RAB30, RAB3D, RAB5B, RAB9A, RAD1, RALBP1, RALGAPA2, RAPGEF4, RB1CC1, RBBP6, RBM43, RBMS3, RECQL5, REPIN1, RETREG3, RFTN2, RFX1, RGP1, RHBDD1, RHOT1, RMND1, RNASEL, RNF123, RNF24, RNF38, RNF44, RPAIN, RUFY3, RUNX1T1, SAMD4B, SASH1, SAXO6, SECISBP2L, SEMA4C, SEMA4G, SEPSECS, SERINC3, SESN3, SESTD1, SETDB2, SIN3A, SIX5, SKAP2, SLC12A6, SLC25A29, SLC25A36, SLC25A42, SLC44A2, SLC7A7, SMAD3, SMG6, SMIM14, SNX18, SNX33, SOD2, SPATA18, SPG11, SPPL3, SRC, SRGAP2B, STAG2, STAT2, STAU2, STK3, STON1, STRADB, STX17, STXBP1, SYNPO, TARS2, TATDN3, TBC1D5, TBCK, TBK1, TBX6, TCF7L2, TFE3, TGIF2, THAP6, THOC5, THSD1, TKFC, TLK1, TMEM107, TMEM187, TMEM240, TMEM63B, TMEM91, TMEM94, TMTC4, TMUB2, TP53, TRIM23, TRIM25, TRIM37, TRIM45, TSNARE1, TSPYL5, TTC21B, TTC23, TTC33, TWIST2, TXNIP, TYMP, UBALD2, UBE2H, UBE3B, UBR2, UBR5, UBXN7, ULK1, UNKL, USP19, USP3, USP32, USP48, USP54, UTRN, VPS37D, VPS8, VRK3, VWA5A, WDR31, WDR48, XRCC1, XRRA1, YPEL3, ZBED1, ZBTB26, ZBTB38, ZC2HC1A, ZC3H12C, ZC3H6, ZFP90, ZFYVE1, ZFYVE28, ZHX2, ZMYM2, ZMYM3, ZNF266, ZNF280D, ZNF292, ZNF404, ZNF519, ZNF541, ZNF76, ZNF766, ZSCAN2, ZSCAN26, ZSCAN30
Column: 13059_2022_2662_MOESM2_ESM.xlsx-Table_S1-Unnamed_12

Paper: PMC8996409 (part 2 of 3)
